Paper: PMC9970971 (part 2 of 2)
Gene lists read by software from the paper's tables and supplementary files (Rummagene). Names were converted to human gene symbols, whatever the organism studied; row order is not kept.

Column: 41419_2023_5700_MOESM10_ESM.xlsx-Sheet1-Unnamed_1
Caption: GMDS-AS1 promotes CRC initiation, we performed RNA-seq, and the transcriptome data were analyzed (GSE **2**)  Table S2
Genes (2224): ABCA9, ABCB1, ABCC11, ABCC12, ABCC2, ABCG2, ABCG4, ABHD11, ABHD4, ABI3BP, ABLIM3, ABTB3, ACACB, ACAP3, ACAT1, ACBD7, ACER2, ACKR2, ACP3, ACP5, ACP7, ACR, ACRBP, ACSBG1, ACSL6, ACTA1, ACTB, ACTN2, ACVR1, ACVR1C, ACVRL1, ACY3, ADAM9, ADAMTS10, ADAMTS13, ADAMTS15, ADAMTS16, ADAMTS17, ADAMTS2, ADAMTS6, ADAMTS9, ADAP1, ADAT1, ADAT3, ADCY4, ADCY6, ADCYAP1R1, ADD3, ADGRB1, ADGRB2, ADGRD1, ADGRG3, ADISSP, ADM2, ADM5, ADPRH, ADPRS, ADRA1B, ADRA2C, ADRB1, ADRB2, ADSS1, ADTRP, AFAP1L1, AFAP1L2, AFG3L2, AFMID, AGPAT1, AGPAT5, AHDC1, AHSA1, AIP, AJUBA, AK9, AKR7A3, AKT3, ALDH18A1, ALDH1A3, ALDH1L2, ALDH3A1, ALDH5A1, ALG12, ALOX15, ALOX5, ALPK1, ALPK2, ALPL, AMDHD1, AMFR, AMIGO2, AMOT, AMOTL1, AMOTL2, ANGPT2, ANGPT4, ANGPTL4, ANKAR, ANKFN1, ANKLE1, ANKRD1, ANKRD13B, ANKRD44, ANKRD45, ANO1, ANO10, ANO4, ANO5, ANTXR1, ANTXR2, ANXA2R, ANXA3, AOC1, AOC2, AOC3, AOX1, AP1S2, AP1S3, AP2B1, AP3B2, AP3S1, APBA1, APBA2, APEX1, APH1B, APLF, APLP1, APOBEC3H, APOBR, APOD, APOL6, APOLD1, APP, AREG, AREL1, ARF3, ARHGAP19, ARHGAP22, ARHGAP24, ARHGAP31, ARHGAP40, ARHGAP9, ARHGDIA, ARHGDIB, ARHGEF28, ARHGEF37, ARHGEF40, ARHGEF6, ARID3B, ARID5A, ARID5B, ARL14, ARL2, ARL4C, ARL6IP1, ARL6IP5, ARMCX4, ARMH4, ARNT2, ARPIN-AP3S2, ARRDC4, ARSD, ARSI, ART5, ARTN, ASAP2, ASB2, ASCC1, ASF1B, ASGR1, ASNS, ASPNAT, ASPRV1, ATF3, ATF5, ATG2A, ATG4D, ATG9A, ATOH8, ATP10D, ATP2B2, ATP2C2, ATP5F1C, ATP5MC3, ATP5PB, ATP6V0A4, ATP6V0C, ATP6V0D1, ATP6V1A, ATP6V1C2, ATP8A2, ATP8B4, ATRNL1, AXIN2, AXL, AZGP1, B3GALNT1, B3GALT5, B3GAT1, B3GLCT, B4GALT6, BAD, BBC3, BCAP29, BCAT2, BCKDHB, BCL11A, BCL2, BCL3, BCL6B, BCL7A, BCO2, BDKRB2, BDNF, BEAN1, BEST1, BEST2, BEST3, BEST4, BEX4, BHLHA15, BHLHE40, BHLHE41, BICD2, BIN2, BIRC3, BIRC7, BMERB1, BMP2, BMP4, BNIPL, BOLA2, BORCS6, BORCS7, BRSK2, BTBD2, BTG1, BTN1A1, C10orf95, C13orf46, C17orf107, C17orf114, C1QTNF12, C1QTNF2, C1QTNF6, C1orf162, C1orf198, C2, C2orf72, C2orf78, C3, C3orf52, C4orf36, C4orf54, C5, C6orf136, C7orf57, C8orf88, CA8, CABLES2, CABP1, CACHD1, CACNA1C, CACNA1D, CACNA1S, CACNA2D1, CACNA2D2, CACNB4, CACNG7, CACYBP, CADM4, CALB2, CALCB, CALCR, CALCRL, CALD1, CALHM3, CAMK2D, CAPN15, CAPN8, CAPRIN2, CAPS, CARD10, CARM1, CARMIL3, CARNMT1, CARNS1, CASS4, CASTOR1, CASTOR2, CATSPER1, CBL, CBLC, CBX6, CCBE1, CCDC102B, CCDC154, CCDC17, CCDC171, CCDC33, CCDC38, CCDC42, CCDC63, CCDC68, CCDC70, CCDC80, CCK, CCM2L, CCN1, CCN2, CCND2, CCNE2, CCNI2, CCNJL, CCP110, CCR3, CD19, CD200R1, CD22, CD24, CD274, CD300C, CD52, CD55, CD72, CD79A, CD79B, CD82, CD8A, CDC20B, CDC25B, CDC42EP5, CDH15, CDIN1, CDIPT, CDK5R2, CDKL5, CDKN2C, CDR2L, CEBPB, CEL, CELF6, CEMIP, CEMP1, CEND1, CEP295NL, CERKL, CFAP100, CFAP20DC, CFAP45, CFAP53, CFAP57, CFAP58, CFAP96, CGB1, CGB2, CGB5, CGNL1, CHAC1, CHAMP1, CHAT, CHCHD10, CHN2, CHORDC1, CHRFAM7A, CHRM4, CHRNA10, CHRNA7, CHRNA9, CHST1, CHST13, CHST15, CHSY3, CIAO2A, CIAO3, CIBAR1, CIC, CIMIP5, CIP2A, CITED1, CITED4, CKMT1B, CLCF1, CLCN1, CLCNKA, CLCNKB, CLDN1, CLDN6, CLEC18A, CLEC18B, CLEC18C, CLGN, CLIC2, CLIC3, CLIC4, CLIC5, CLMN, CLTRN, CLUH, CLUL1, CMPK2, CMTM8, CMYA5, CNGA1, CNGB1, CNOT6, CNTN1, CNTNAP1, CNTNAP2, COA6, COBL, COCH, COL13A1, COL15A1, COL16A1, COL18A1, COL24A1, COL26A1, COL4A1, COL4A3, COL4A4, COL5A2, COL5A3, COL6A3, COL9A1, COL9A2, COL9A3, COMMD2, COMTD1, COQ8A, CORIN, CORO2B, COX10, COX14, COX7B, COXFA4, CPEB2, CPLANE1, CPLX1, CPLX2, CPNE5, CPOX, CPQ, CPXM1, CR2, CRACDL, CRB1, CRB3, CREB3L1, CREB3L2, CREB5, CREG2, CRISPLD2, CRLF2, CRMP1, CROCC2, CRTAP, CRY1, CRYM, CSAD, CSDC2, CSF2RA, CSGALNACT2, CSKMT, CSPG5, CSTA, CSTB, CTDSPL, CTHRC1, CTNNAL1, CTRL, CTSO, CTSV, CTXN1, CUTC, CXCL1, CXCL8, CXCR4, CXXC4, CYB5B, CYB5R2, CYB5R3, CYBRD1, CYP11A1, CYP1B1, CYP26A1, CYP27A1, CYP2E1, CYP46A1, CYP4F11, CYRIA, CYS1, CYSRT1, CYTH3, DAPK1, DAPK2, DAW1, DBNDD1, DBNDD2, DBT, DCAF11, DCAF4L1, DCAF5, DCDC2B, DCLK2, DCLRE1A, DCST2, DCTN5, DCXR, DDA1, DDAH1, DDIT3, DDIT4, DDN, DDTL, DDX24, DDX54, DEPP1, DES, DESI2, DET1, DFFB, DHFR2, DHRS12, DHRS2, DHRS9, DHTKD1, DIRAS1, DIRAS3, DISC1, DKK3, DLG4, DLK2, DLL4, DMBT1, DMGDH, DNAAF5, DNAH2, DNAH3, DNAI1, DNAJA1, DNAJB1, DNAJC11, DNAJC15, DNASE1L2, DND1, DNHD1, DOCK10, DOCK11, DOCK8, DOK3, DOK7, DOLK, DOT1L, DPCD, DPH2, DPY19L4, DPYSL2, DRAM1, DRAXIN, DRC7, DRC8, DRD1, DTNA, DTWD2, DUOX2, DUOXA1, DUS1L, DUSP10, DUSP2, DUSP5, DUSP8, DYDC2, DYNLRB1, DYRK1A, DYRK1B, DYSF, EBF2, EBF3, EBI3, EDAR, EDNRA, EFCAB6, EFCC1, EFHD1, EFNA3, EFNA5, EFR3B, EGF, EGLN3, EGR1, EGR2, EGR3, EHD2, EIF2A, EIF2B3, EIF3B, EIF4EBP2, EIF5A, EIF5AL1, ELMO1, ELOF1, ELOVL3, EMILIN1, EMILIN2, EMX2, ENDOG, ENO3, ENPP1, ENPP2, ENTPD8, ENTREP1, ENTREP3, EOGT, EPDR1, EPHA2, EPHB6, EPS8L1, EPS8L3, EPSTI1, ERGIC1, ERICH5, ERVH48-1, ESCO2, ESPNL, ESRRA, ETS1, ETV1, ETV5, ETV7, EVA1A, EVC, EVI5L, EXOSC4, EXOSC6, EXTL1, EXTL2, F11R, F2RL1, F2RL2, F3, F5, FAABTP, FAHD1, FAM107B, FAM110C, FAM117A, FAM124A, FAM131B, FAM167A, FAM171A1, FAM180A, FAM217B, FAM222A, FAM234A, FAM78A, FARP1, FASN, FAT2, FAU, FAXC, FBF1, FBLL1, FBLN5, FBN2, FBN3, FBRSL1, FBXL13, FBXL16, FBXL18, FBXO10, FBXO15, FBXO43, FBXO48, FBXO6, FBXW10, FCER2, FCGRT, FCHO1, FCRLB, FDFT1, FEM1A, FER1L5, FERMT3, FEZ1, FEZF1, FGD2, FGD3, FGF1, FGF19, FGF2, FGF21, FGF8, FGFBP3, FGG, FGGY, FHL3, FHOD3, FIGNL1, FIGNL2, FLG, FLNC, FLRT3, FLT3, FLT4, FLVCR2, FMNL3, FN1, FNDC1, FNDC4, FOLR1, FOS, FOSL1, FOXA1, FOXD4, FOXD4L1, FOXK1, FOXL2NB, FOXN4, FOXP3, FOXP4, FRAT1, FRMD4B, FRMD6, FRMPD1, FRMPD3, FRY, FRZB, FSCN1, FSCN2, FST, FSTL1, FTO, FXYD6, FYN, FYTTD1, FZD1, FZD7, FZD8, FZD9, G6PD, GAB1, GAB3, GABRE, GABRR2, GADD45B, GADD45GIP1, GAL3ST3, GALNT2, GALR2, GAREM1, GAS2L1, GASK1A, GATAD2A, GATM, GBA2, GBF1, GBX1, GCH1, GCK, GCM1, GCM2, GCNT2, GCNT3, GCNT4, GCOM1, GCSAM, GDF1, GEM, GEMIN4, GEMIN5, GFAP, GFI1, GFOD2, GGACT, GGH, GGT7, GJB2, GJB3, GJB4, GJB6, GLB1L, GLI1, GLI2, GLIS2, GLO1, GLYCTK, GNA11, GNA12, GNA15, GNAI2, GNB1L, GNE, GNG2, GNS, GOLGA6A, GOLGA6B, GOLGA6D, GOLGA6L22, GOLGA8F, GPA33, GPC3, GPC4, GPI, GPLD1, GPR107, GPR137B, GPR137C, GPR146, GPR158, GPR162, GPR176, GPR19, GPR20, GPR26, GPR35, GPR37, GPR39, GPR45, GPR55, GPR68, GPR75, GPR83, GPRC5D, GPRIN2, GPRIN3, GPSM3, GPT, GPT2, GPX8, GRAMD1C, GRAMD2A, GRAP2, GRB10, GRHL1, GRHL3, GRIK2, GRIK5, GRIN2A, GRIN2C, GRIP2, GRK2, GRPEL2, GRWD1, GSDME, GTF2H1, GTPBP2, GTPBP6, GUCY2D, H2AC25, H2AX, H2BC6, H3C10, HAP1, HAS3, HAUS8, HCN4, HDAC9, HECTD3, HECW2, HEG1, HEPH, HEPHL1, HERC3, HES1, HEY1, HHAT, HIC2, HID1, HIGD2A, HINT1, HIP1, HIPK2, HIVEP2, HKDC1, HLA-DMB, HLA-DOA, HLA-DPA1, HLA-DPB1, HLA-DRA, HLA-DRB1, HLA-DRB5, HLF, HMCN1, HMCN2, HMG20A, HMOX1, HMOX2, HMSD, HNF4G, HOGA1, HOXA1, HOXA10, HOXA4, HOXA7, HOXB9, HOXC13, HOXD8, HPCAL4, HPGD, HPN, HRG, HRH1, HRK, HS1BP3, HS6ST3, HSD17B10, HSD17B6, HSD17B7, HSPA12B, HSPA13, HSPA1B, HSPA8, HSPB1, HSPBP1, HSPE1, HTR1D, HTRA1, HYAL1, HYAL3, HYLS1, IDH2, IDNK, IER3, IFFO1, IFI27L1, IFITM10, IFNAR1, IFNE, IFRD1, IGDCC3, IGDCC4, IGF1R, IGF2, IGF2BP1, IGFBP3, IGFBP5, IGFBP6, IGFL4, IGFN1, IGLL5, IGSF3, IGSF8, IKBKE, IKZF2, IKZF3, IL11, IL12RB2, IL13RA1, IL15, IL18R1, IL1A, IL1R2, IL1RAP, IL20RA, IL20RB, IL21R, IL27RA, IL31RA, IL32, IL6ST, ILDR1, ILDR2, IMP3, IMP4, IMPACT, IMPDH1, INAFM1, INCA1, INHBB, INHBC, INHBE, INKA1, INPP5D, INPPL1, INSC, INSIG1, INSRR, INSYN1, IQCE, IQCH, IQCN, IQGAP2, IRF2BP2, IRS1, ITGA11, ITGA2B, ITGA7, ITGA9, ITGAX, ITGB3, ITGB6, ITPA, ITPRIP, IZUMO4, JAG2, JDP2, JMJD6, JMJD7, JMJD8, JPH3, JSRP1, JUN, JUND, KALRN, KAT2B, KAT7, KATNAL1, KATNAL2, KBTBD2, KCNAB2, KCNC1, KCND3, KCNE5, KCNF1, KCNG3, KCNH3, KCNJ14, KCNJ4, KCNJ5, KCNK13, KCNMB4, KCNN3, KCNQ2, KCNQ3, KCNRG, KCNS3, KCNT1, KCNV2, KCP, KCTD12, KCTD14, KCTD15, KHDC1L, KIAA0319, KIAA0930, KIAA1549L, KIF12, KIF19, KIF21B, KIRREL2, KISS1R, KLC2, KLF12, KLF13, KLF16, KLF2, KLF8, KLHDC1, KLHDC3, KLHDC7A, KLHDC7B, KLHDC8A, KLHL2, KLHL38, KLK4, KLK5, KLK7, KLRC3, KLRC4-KLRK1, KMT5A, KRABD5, KRCC1, KRT16, KRT18, KRT222, KRT23, KRT39, KRT7, KRT8, KRT80, KRT81, KRT83, KRT86, KRT9, KRTAP3-1, KSR1, LAG3, LAGE3, LAMA3, LAMA4, LAMA5, LAMB1, LAMC2, LAMP1, LAMP2, LAMP3, LARGE1, LARP6, LASP1, LBH, LCAT, LCK, LCN2, LCNL1, LDHD, LDLRAD4, LEAP2, LEMD1, LGALS3BP, LGALS4, LGALS7, LGALS7B, LGI3, LGMN, LHX1, LHX9, LIFR, LILRB5, LIMCH1, LIMK1, LIMS2, LIN28A, LIN52, LIPE, LIPT2, LIX1L, LMO1, LMO2, LMO4, LMOD1, LONRF2, LOXL2, LOXL4, LPAR5, LPGAT1, LRAT, LRG1, LRIG1, LRP12, LRP3, LRP4, LRRC15, LRRC26, LRRC32, LRRC71, LRRC8B, LRRCC1, LRTM3, LSM1, LSP1, LTBP1, LTBP2, LTBP3, LVRN, LY6E, LY6G5B, LYPD3, LYPD6, LYPD6B, LYRM9, MAB21L4, MACC1, MACIR, MAF1, MAGEE1, MAMDC2, MAMSTR, MAN1C1, MAP1B, MAP1S, MAP2, MAP2K6, MAP2K7, MAP3K15, MAP3K21, MAP4, MAP4K1, MAP6D1, MAPK11, MAPK8, MAPRE3, MARCHF1, MARCHF4, MARCKSL1, MAST4, MATCAP2, MATN2, MATN4, MB21D2, MBD2, MCAM, MCAT, MDGA1, MDM2, ME2, ME3, MECOM, MED12L, MED16, MED24, MED25, MEGF11, MEGF8, MERTK, MEX3D, MFHAS1, MFSD2A, MGAT4A, MGAT4C, MICB, MIEF1, MILR1, MINAR1, MISP3, MITF, MLEC, MLLT11, MMACHC, MMGT1, MMP15, MMP19, MMP23B, MMP28, MNS1, MOB1A, MOB3B, MORF4L1, MORF4L2, MOXD1, MPC2, MPP4, MPST, MRAP2, MRAS, MRC2, MRGPRF, MRO, MRPL2, MRPL34, MRPL36, MRPL38, MRPL4, MRPS2, MRPS27, MSANTD3-TMEFF1, MSX1, MT1E, MT1F, MT1X, MT2A, MTCL3, MTSS1, MTSS2, MTUS2, MUC16, MUC20, MUC5B, MUCL3, MVK, MX1, MXRA8, MYADML2, MYG1, MYH14, MYH15, MYLK, MYLK4, MYO18B, MYO3B, MYO7A, MYO7B, MYOM1, MYOM2, MYPOP, MYRIP, MYZAP, N4BP2, N4BP2L1, NAA60, NAALAD2, NABP1, NACC1, NACC2, NADK, NALF2, NANOS1, NAP1L1, NAP1L5, NAPA, NARF, NAT16, NAV2, NAV3, NCALD, NCAM1, NCAN, NCBP2AS2, NCEH1, NCKAP1L, NCMAP, NCOR2, NCS1, NDNF, NDUFA5, NDUFA8, NDUFS7, NEB, NECAB2, NECTIN1, NEDD8, NEDD9, NELFA, NELFCD, NEMP1, NEMP2, NEO1, NES, NEU1, NEURL1B, NEUROD2, NEUROG2, NFASC, NFATC1, NFE2, NFIB, NFIX, NFKBIA, NFKBIZ, NFS1, NFYA, NGFR, NHLH1, NHSL1, NHSL2, NIBAN1, NIPSNAP3A, NIPSNAP3B, NKIRAS1, NLK, NLRP12, NLRP5, NMNAT2, NOB1, NOG, NOP16, NOS1AP, NOTCH2, NOTUM, NOX5, NPAS1, NPB, NPFF, NPHS1, NPIPA3, NPNT, NPPC, NPR2, NPRL3, NR1I3, NR2F1, NR2F6, NR3C2, NR4A2, NR5A1, NRARP, NRAS, NREP, NRG1, NRP1, NRP2, NRSN2, NSDHL, NSMF, NT5C1B-RDH14, NTF4, NTHL1, NTN4, NTN5, NTNG2, NTRK1, NTRK3, NUAK2, NUDT19, NUTF2, NWD1, NXN, NXNL2, NXPH3, NXPH4, OASL, OAT, OGFR, OIP5, OLFM1, OLFML2A, OLFML2B, OLFML3, OPRL1, OR51B4, OR51I1, OR51I2, OR52D1, OR52W1, ORAI2, OSBPL5, OSBPL6, OSGIN2, OST4, OTUB2, OTUD1, OVOL1, OVOL2, P2RX7, P2RY12, P2RY6, P3H2, P4HA3, PAAF1, PADI1, PADI2, PADI3, PADI4, PAG1, PAK4, PAK6, PALLD, PALM3, PANX2, PAOX, PAQR8, PAQR9, PARD3B, PARK7, PARL, PAX6, PAX7, PBX3, PCDH1, PCDHAC1, PCDHAC2, PCDHGA9, PCED1B, PCK2, PCSK4, PCTP, PDE10A, PDE11A, PDE1A, PDE1B, PDE2A, PDE3A, PDE4D, PDE5A, PDGFB, PDHX, PDK3, PDLIM5, PEG10, PELI2, PELI3, PEX5L, PFN4, PGA3, PGAM1, PGBD5, PGPEP1, PHGDH, PHOSPHO1, PHTF1, PI4K2B, PIERCE1, PIGZ, PIK3AP1, PIK3C2B, PIK3CD, PIK3R1, PIK3R6, PILRA, PIM1, PIM2, PIP4K2C, PIP5K1C, PITX1, PIWIL2, PJVK, PKDCC, PLA2G4A, PLA2G4C, PLA2G7, PLA2R1, PLAC8L1, PLAG1, PLAGL2, PLAU, PLB1, PLCB2, PLCB4, PLCD3, PLCE1, PLEC, PLEKHA2, PLEKHA7, PLEKHB1, PLEKHG4, PLEKHG6, PLEKHM1, PLIN4, PLIN5, PLP1, PLPP3, PLPPR2, PLPPR4, PLS3, PLSCR4, PLXNA2, PLXNA4, PMAIP1, PMEL, PMEPA1, PMF1-BGLAP, PNMA2, PNPLA1, PODXL2, POGLUT3, POLDIP2, POLE3, POLE4, POLR2J2, POLR3B, POLR3D, POM121, POMK, POPDC1, POU5F1B, PPARA, PPARG, PPARGC1B, PPFIA4, PPIL6, PPM1H, PPM1J, PPME1, PPP1R14C, PPP1R15A, PPP1R16A, PPP1R1A, PPP1R27, PPP4R4, PQBP1, PRAG1, PRC1, PRCC, PRDM1, PRDM5, PRDM8, PREX1, PRF1, PRICKLE1, PRICKLE2, PRICKLE3, PRKAA1, PRKAA2, PRKACB, PRKCG, PRKCQ, PRKX, PROS1, PRPH, PRR14, PRR22, PRRG1, PRSS12, PRSS16, PRSS23, PRSS35, PRSS51, PRSS56, PRUNE1, PRXL2A, PSAT1, PSD2, PSMB9, PSORS1C1, PSORS1C2, PTBP3, PTGDR2, PTGDS, PTGER1, PTGER2, PTGER4, PTGES3L, PTGS1, PTGS2, PTHLH, PTPDC1, PTPN7, PTPRM, PTPRR, PUS3, PWWP2B, PXDC1, PXMP2, PYGM, PYGO1, PYROXD2, PYY, QPRT, RAB15, RAB21, RAB25, RAB27B, RAB36, RAB3A, RAB3B, RAB6A, RAB6B, RAC2, RAET1G, RAET1L, RAG1, RALGPS2, RAMACL, RAPGEF3, RAPSN, RARRES2, RASGEF1C, RASGRF1, RASGRP1, RASSF2, RASSF6, RASSF8, RAVER1, RBCK1, RBM15B, RBM22, RBM38, RBM47, RBP1, RBPMS, RCAN2, RCBTB2, RCN3, RDH12, RDX, REEP1, REEP6, REG4, RELB, REM2, REP15, REPIN1, REPS2, RERE, RET, REXO1, RFTN1, RGPD3, RGS2, RHBDL1, RHBDL3, RHCE, RHEBL1, RHNO1, RHO, RHOBTB1, RHOBTB3, RHOD, RHOU, RIMBP3, RIMBP3B, RIMKLA, RIMS3, RIN2, RIN3, RIPK1, RNF144B, RNF152, RNF157, RNF167, RNF215, RNF4, RNF5, RNFT1, ROBO3, ROBO4, ROPN1B, ROR1, RPH3AL, RPIA, RPL3L, RPLP0, RPRD1B, RPS6KA2, RPUSD1, RRM2, RSPO1, RTKN2, RTL8A, RTL8B, RTL8C, RTL9, RTN4RL1, RUBCNL, RUFY4, RUNX2, RYK, RYR1, S100A1, S100A3, S100A5, S1PR1, SAC3D1, SACK1F, SAMD11, SAMD14, SAPCD2, SAXO5, SBK1, SCAF1, SCARA3, SCARA5, SCARF2, SCEL, SCIN, SCLY, SCML2, SCN3B, SCN4A, SCN4B, SCN5A, SCNN1B, SCRIB, SCUBE1, SCUBE2, SDC4, SDCBP2, SDHB, SDHD, SDR16C5, SECTM1, SELENOS, SELL, SEMA3B, SEMA3D, SEMA5B, SEPTIN4, SERINC2, SERPINA1, SERPINA3, SERPINA5, SERPINB1, SERPINB2, SERPINB7, SERPINB8, SERPIND1, SERPINE1, SERPINF1, SERTAD4, SESN2, SET, SETD1A, SF3A1, SF3A3, SFT2D2, SFT2D3, SGK1, SGSM1, SH2D1B, SH2D6, SH3GL1, SH3RF3, SH3TC1, SH3TC2, SHANK1, SHANK3, SHC2, SHC4, SHF, SHH, SHISA5, SIAH2, SIGLEC1, SIGLEC10, SIK1, SIPA1L1, SIPA1L2, SIRT2, SIRT4, SIRT6, SIX2, SKI, SKIDA1, SKIL, SKOR1, SLA, SLAMF7, SLC12A5, SLC15A1, SLC15A3, SLC1A2, SLC1A4, SLC1A5, SLC22A1, SLC22A17, SLC22A31, SLC24A1, SLC25A1, SLC25A22, SLC25A32, SLC25A35, SLC25A45, SLC25A48, SLC26A7, SLC27A6, SLC2A3, SLC2A4RG, SLC2A8, SLC34A3, SLC35B1, SLC35D1, SLC35G2, SLC35H1, SLC36A4, SLC3A2, SLC40A1, SLC43A2, SLC44A2, SLC44A3, SLC4A4, SLC4A9, SLC5A1, SLC60A1, SLC67A1, SLC6A12, SLC6A13, SLC6A9, SLC7A11, SLC7A2, SLC7A5, SLC7A8, SLC8A2, SLC9A2, SLC9A9, SLCO2A1, SLCO2B1, SLCO4C1, SLCO5A1, SLFN5, SLIT2, SLPI, SMAD6, SMAD7, SMAD9, SMAP2, SMARCA2, SMARCA5, SMARCD3, SMCO4, SMG7, SMIM10L2A, SMOX, SMPX, SMYD1, SNAI2, SNAP25, SNN, SNORC, SNTB1, SNTG2, SNX10, SNX15, SOCS2, SOCS3, SORBS1, SORT1, SOWAHB, SOX6, SPACDR, SPAG4, SPARC, SPAST, SPATA2, SPATA31H1, SPATA6L, SPATC1L, SPC24, SPDL1, SPDYA, SPDYE1, SPDYE11, SPDYE16, SPDYE3, SPEF2, SPHK1, SPIN4, SPINK2, SPMIP1, SPMIP4, SPNS3, SPOCD1, SPOCK1, SPP1, SPPL2A, SPRN, SPTB, SPTBN4, SPTSSB, SPX, SRCIN1, SRD5A3, SRGAP1, SRM, SRPX2, SSC5D, ST6GALNAC2, ST6GALNAC3, ST8SIA6, STAB1, STAT4, STAT5A, STAU2, STC1, STC2, STEAP4, STING1, STK11, STMND1, STON2, STOX1, STPG4, STRA6, STX11, STX3, STX8, STXBP1, STYK1, SUCLG1, SULT1A2, SULT1C2, SUMF1, SUN2, SUN3, SUSD4, SUZ12, SVEP1, SYBU, SYCE3, SYK, SYNJ2BP-COX16, SYNPO2, SYNPO2L, SYT11, SYT12, SYT17, SYT3, SYTL5, SZRD1, TAC3, TAFA3, TAGLN3, TAMALIN, TAPBP, TBC1D16, TBC1D17, TBC1D26, TBX21, TBX4, TCEAL7, TCF7L2, TCHH, TCN1, TCN2, TCTN3, TDRD5, TECTA, TENM2, TENM3, TENM4, TENT5C, TEX14, TFCP2L1, TGFA, TGFBI, TGFBR1, TGFBR3, TGIF1, TGM1, TGM2, TGOLN2, THAP12, THAP4, THBD, THBS1, THBS4, THRB, TIE1, TIGD1, TIGD5, TIMP1, TIMP3, TINAGL1, TIPE3, TKT, TLCD2, TLCD3B, TLCD4, TLE6, TLL2, TLR5, TLX3, TM2D2, TMC6, TMED6, TMEFF1, TMEM106A, TMEM109, TMEM11, TMEM120B, TMEM121B, TMEM131L, TMEM132B, TMEM134, TMEM150C, TMEM154, TMEM158, TMEM169, TMEM171, TMEM182, TMEM187, TMEM217, TMEM240, TMEM245, TMEM253, TMEM254, TMEM266, TMEM268, TMEM35B, TMEM37, TMEM52, TMEM59L, TMEM61, TMEM74B, TMEM8B, TMEM9, TMEM98, TMIE, TMSB15A, TMSB15B, TMTC1, TMUB1, TMX2, TNC, TNFAIP3, TNFRSF11A, TNFRSF19, TNFRSF1B, TNFRSF6B, TNFRSF8, TNFRSF9, TNFSF12-TNFSF13, TNFSF18, TNIP2, TNN, TNNC1, TNS4, TOGARAM1, TOGARAM2, TOLLIP, TOM1, TOM1L2, TOMM7, TOX2, TP53INP1, TPBG, TPBGL, TPPP3, TPX2, TRABD2A, TRAF1, TRAPPC1, TREX1, TRIB3, TRIM14, TRIM34, TRIM38, TRIM45, TRIM6, TRIM71, TRIM72, TRNP1, TRPC3, TRPM4, TRPM5, TRPM8, TRPV2, TRPV4, TRPV6, TRUB1, TSC22D3, TSC22D4, TSEN15, TSHZ1, TSLP, TSN, TSPAN1, TSPAN10, TSPAN11, TSPAN2, TSPAN7, TSSK6, TTC39B, TTC9, TTLL11, TTLL2, TTLL6, TTPA, TTYH3, TUBA1A, TUBA4A, TUBA8, TUBAL3, TUBE1, TVP23A, TWSG1, TXN2, TXNRD2, TYRP1, UBL4B, UBLCP1, UBXN2B, UCN, UCP2, UCP3, ULBP1, UNC13D, UNC93B1, UPK1A, UPP1, UQCC1, UQCC3, UQCR10, UROD, USF2, USH1G, USP10, USP18, UST, UTS2, UTS2B, VANGL2, VAT1, VAT1L, VEGFA, VEGFD, VEPH1, VEZT, VGF, VGLL3, VIM, VIPR1, VLDLR, VMAC, VPREB3, VPS37B, VWA1, VWA2, VWA5A, VWF, WASF3, WDR70, WDR81, WEE1, WFDC1, WFDC3, WNT11, WNT3, WNT3A, WNT4, WNT5B, WNT6, WNT7A, WTIP, XK, XKRX, XYLT1, YAP1, YJEFN3, YPEL1, YPEL3, YPEL4, ZAP70, ZBBX, ZBED2, ZBTB18, ZBTB22, ZBTB7C, ZC2HC1A, ZCCHC12, ZCCHC2, ZCWPW2, ZDHHC4, ZDHHC8, ZDHHC9, ZFP36L1, ZG16B, ZHX2, ZKSCAN2, ZMAT1, ZMYM1, ZNF112, ZNF117, ZNF185, ZNF19, ZNF211, ZNF219, ZNF329, ZNF365, ZNF385A, ZNF419, ZNF423, ZNF425, ZNF45, ZNF524, ZNF576, ZNF579, ZNF585A, ZNF598, ZNF613, ZNF616, ZNF648, ZNF816, ZNRF1, ZP3, ZPLD1

Column: 41419_2023_5700_MOESM11_ESM.xlsx-Sheet1-Supplementary_Table_3_The_RNA-seq_expression_profile_of_CRC-related_genes_affected_by_GMDS-AS1_knockdown
Caption: GMDS-AS1 promotes CRC initiation, we performed RNA-seq, and the transcriptome data were analyzed (GSE 2056**3**)  Table S3
Genes (86): AKT1, AKT2, AKT3, APC, APC2, APPL1, ARAF, AREG, AXIN1, AXIN2, BAD, BAK1, BAX, BBC3, BCL2, BCL2L11, BIRC5, BRAF, CASP3, CASP9, CCND1, CDKN1A, CTNNB1, CYCS, DDB2, EGF, EGFR, EREG, FOS, GADD45A, GADD45B, GADD45G, GMDS, GRB2, HRAS, JUN, KRAS, LEF1, MAP2K1, MAP2K2, MAPK1, MAPK10, MAPK3, MAPK8, MAPK9, MCL1, MLH1, MSH2, MSH3, MSH6, MTOR, NRAS, PIK3CA, PIK3CB, PIK3CD, PIK3R1, PIK3R2, PIK3R3, PMAIP1, POLK, RAC1, RAC2, RAC3, RAF1, RALA, RALB, RALGDS, RPS6KB1, RPS6KB2, SMAD2, SMAD3, SMAD4, SOS1, SOS2, STAT3, TCF7, TCF7L1, TCF7L2, TGFA, TGFB1, TGFB2, TGFB3, TGFBR1, TGFBR2, TP53, YAP1
